Paper: PMC11549370
Gene lists read by software from the paper's tables and supplementary files (Rummagene). Names were converted to human gene symbols, whatever the organism studied; row order is not kept.

Column: 44319_2024_275_MOESM2_ESM.xlsx-yeast_strains-Table_EV1_Yeast_strains_used_in_this_study
Genes (42): MAGEC2, CAGE1, SPO11, DDX53, MAGEC1, CT55, TAF7L, NXF2, ZNF165, SPACA3, SAGE1, SLCO6A1, CT45A1, TEX15, FMR1NB, HSPB9, TPTE, PRSS50, LDHC, DDX43, KDM5B, BRDT, CTCFL, SYCP1, LIPI, PAGE5, LUZP4, CRISP2, ACRBP, LEMD1, KNL1, FTHL17, SPA17, DKKL1, HORMAD1, ADAM2, CCDC110, SPMAP2, ACTL8, MORC1, TFDP3, FATE1
